Source: Rummagene, which extracts columns of genes from supplementary tables. Genes are given as human symbols even where the study used another organism, and not in the table's order.

Genes (101): ABHD5, AMBRA1, ATG13, ATG14, ATG2A, ATG2B, ATG4A, ATG4D, ATG9A, ATP6V0C, ATP6V1A, ATP6V1B2, ATP6V1C1, ATP6V1D, AURKA, BCL2L11, BNIP3L, CDKN1B, CISD2, DAP, DEPP1, DYNLL1, EIF4E, EIF4G1, EP300, EPG5, FBXO7, FIS1, FLCN, FOXO3, FURIN, FZD5, FZR1, GABARAPL1, GABARAPL2, GNAI3, GRSF1, HECTD1, HERC1, HMOX1, HUWE1, IL10RA, IRS2, LARP1, LGALS8, MAP1LC3B, MAP1LC3B2, MCOLN1, MFN2, MTMR3, MTMR4, MYLIP, NFE2L2, NUB1, OAZ2, OPTN, ORMDL3, PHF23, PIK3CA, PIK3R2, PIKFYVE, PIM2, PINK1, PIP4K2A, PNPLA2, PTK2B, RAB39B, RAB5A, RAD23A, RB1CC1, RBX1, RC3H1, RMC1, RNF14, RNF19A, RNF40, SESN3, SMG1, SNCA, STAM, STK11, SVIP, TAB3, TMEM59, TNFAIP3, TRIM38, TSC1, UBQLN1, UBXN6, ULK1, USP33, VPS26A, WAC, WDR45, WDR81, WIPI2, YOD1, ZC3HAV1, ZER1, ZFP36, ZFYVE1
Column: JCMM-26-2404-s009.xlsx-normalized_counts-gene
Caption: also down‐regulated in ES‐ortho (Figure 4D). DEGs involved in autophagy are listed in Table **S3**  Table S3  Click here for additional data file

Genes (1877): ABAT, ABCA7, ABCB10, ABCB6, ABCC1, ABCD1, ABHD11, ABHD14B, ABHD15, ABHD4, ABHD5, ABHD8, ABRACL, ABRAXAS1, ACAT2, ACD, ACHE, ACIN1, ACKR1, ACP5, ACTA1, ACTG1, ACTR1B, ACVR1B, ADA, ADCK2, ADH5, ADIPOR1, ADO, ADPRH, ADRB2, ADSL, AFF1, AFTPH, AGO1, AGTRAP, AHCY, AHDC1, AHSP, AIMP1, AIRIM, AKAP8L, AKR1A1, AKR1C1, AKR1C2, AKR7A2, ALAD, ALAS2, ALDH1B1, ALG1, ALG12, ALG3, ALKBH4, ALOX12, AMBRA1, AMMECR1L, AMT, ANK1, ANKLE1, ANKRD33B, ANKRD52, ANKRD9, ANP32E, ANTKMT, ANXA1, ANXA2, ANXA2R, ANXA4, APBB3, APLNR, APOBEC3C, APOBEC3F, APOBEC3G, APOBEC3H, APOBR, APOC1, APOE, APOL3, APPL1, APRT, AQP10, ARF3, ARG1, ARHGAP5, ARHGEF1, ARHGEF12, ARHGEF2, ARID1A, ARL1, ARL4A, ARL6IP1, ARMC7, ARMCX1, ARPC1B, ARRB2, ARRDC2, ARRDC4, ART4, ASB7, ASCC2, ASCL2, ASL, ASNSD1, ASS1, ATAD3A, ATG13, ATG14, ATG2A, ATG2B, ATG4A, ATG4D, ATG9A, ATOSB, ATOX1, ATP13A2, ATP5MC1, ATP5MC2, ATP5MC3, ATP5MGL, ATP5PD, ATP6V0C, ATP6V1A, ATP6V1B2, ATP6V1C1, ATP6V1D, ATP6V1F, ATP7A, ATRAID, ATXN7L3, AURKA, B3GALT6, B3GAT3, B3GNT8, B4GALT2, B4GALT3, B4GALT5, B4GALT7, B4GAT1, BACH1, BAG1, BAMBI, BAZ2A, BBLN, BBOF1, BBS12, BCAM, BCAT2, BCDIN3D, BCL2L1, BCL2L11, BCL6, BCLAF1, BCS1L, BEX3, BHLHE40, BIRC2, BIRC3, BLOC1S6, BMF, BMP2K, BMS1, BNIP3, BNIP3L, BOP1, BPGM, BRD4, BRD8, BROX, BSDC1, BSG, BTBD2, BTN3A2, C17orf75, C1D, C1GALT1, C1QTNF6, C1orf116, C1orf198, C1orf216, C1orf56, C3orf62, C6orf62, C7orf25, C8orf33, C9orf40, C9orf78, CA1, CA11, CACFD1, CAD, CALCOCO1, CALM1, CALR, CAMK2N1, CAPN2, CAPZA2, CARD6, CASTOR1, CASTOR2, CAT, CBLL1, CBS, CBX1, CBX8, CCDC106, CCDC107, CCDC121, CCDC17, CCDC186, CCDC22, CCDC24, CCDC28A, CCDC50, CCDC51, CCDC71L, CCDC8, CCNA2, CCNB1IP1, CCND3, CCNDBP1, CCNJ, CCNL1, CCNL2, CCNQ, CCNY, CCR7, CCRL2, CCS, CD2AP, CD320, CD36, CD44, CD52, CD55, CD59, CD63, CD81, CDC25B, CDC27, CDC34, CDHR1, CDK1, CDK11A, CDK12, CDK5, CDKN1A, CDKN1B, CDKN1C, CDKN2C, CDKN2D, CDPF1, CDR2, CEBPA, CENPB, CENPF, CEP19, CEP76, CERS4, CERS5, CFAP410, CFAP68, CFD, CHCHD10, CHCHD2, CHD2, CHLSN, CHORDC1, CHPF, CHPF2, CHPT1, CHRM4, CHST14, CHST2, CIAO3, CIRSR, CISD2, CISD3, CISH, CITED4, CKAP2, CKB, CLCN2, CLCN3, CLDN15, CLEC11A, CLIC2, CLK1, CLK3, CLK4, CLN6, CLN8, CLNS1A, CLPP, CLPX, CLU, CLUH, CMAS, CMBL, CMPK2, CMTR2, CNDP2, CNPPD1, CNPY2, CNPY3, COA3, COA4, COL18A1, COLGALT1, COMMD4, COPRS, COPS6, COPS9, COQ10A, COQ10B, COQ4, CORO1B, COX5A, CPEB4, CPLANE2, CRAMP1, CREB3, CREB3L4, CREBBP, CREBRF, CREBZF, CRIPT, CRTAP, CSK, CSKMT, CSNK1A1L, CSNK2A2, CST3, CSTF2T, CTF1, CTSV, CTU2, CUL4A, CWC25, CXXC5, CYB5B, CYBRD1, CZIB, DAP, DBI, DCAF10, DCAF11, DCAF12, DCAF8, DCAF8L1, DCAF8L2, DCAKD, DCK, DCTD, DCTN4, DCTPP1, DCUN1D1, DDI2, DDX28, DDX3X, DDX51, DDX52, DEDD2, DEF8, DEGS1, DENND4A, DEPP1, DES, DGCR6, DGCR6L, DHDDS, DHFR2, DHRS4, DHRS4L2, DHTKD1, DHX32, DHX40, DIABLO, DIAPH1, DIPK2A, DMAC1, DMPK, DMTN, DNAJA4, DNAJB4, DNAJB6, DNAJC19, DNAJC6, DNASE1, DNASE1L1, DNPH1, DOHH, DOK1, DPCD, DPH1, DPH2, DPM3, DPP7, DTD2, DUSP1, DUSP22, DUSP23, DUSP3, DUSP5, DUSP7, DUSP8, DYNLL1, DYNLT1, DYNLT3, DYRK1A, DYRK3, E2F2, E2F4, EBP, ECE2, ECHS1, ECI1, EDC4, EEF1B2, EEF2KMT, EFHD2, EFNB1, EGLN3, EGR1, EHBP1L1, EIF1AY, EIF2AK1, EIF2D, EIF3F, EIF3G, EIF3M, EIF4E, EIF4EBP1, EIF4G1, EIF5, EIF5AL1, EIF6, ELF3, ELL2, ELL3, ELMO3, ELOVL6, EMC3, EMG1, EMP3, ENDOG, ENO2, ENOPH1, ENTREP3, EP300, EPB41, EPB42, EPG5, ERFE, ERH, ERMAP, ERP29, ESD, EXOSC1, EXOSC2, EXOSC5, EZH1, FAABTP, FAAP100, FAAP24, FADS1, FADS3, FAHD2A, FAHD2B, FAIM2, FAM117A, FAM131A, FAM20B, FAM217B, FAM219B, FAM220A, FAM229A, FAM53C, FAM76B, FANCE, FANCF, FAS, FASTKD4, FAXDC2, FBL, FBLL1, FBRS, FBXL12, FBXO22, FBXO30, FBXO33, FBXO34, FBXO7, FBXO9, FDXR, FECH, FEM1A, FERMT3, FES, FGF11, FGFR1OP2, FGFRL1, FHDC1, FHIP2A, FHL3, FIBP, FIS1, FITM1, FKBP8, FLCN, FLNC, FLYWCH2, FN3KRP, FOS, FOSB, FOSL1, FOXJ2, FOXO3, FOXO3B, FOXO4, FOXP4, FOXRED1, FOXRED2, FPGS, FRYL, FSCN1, FSTL3, FUCA1, FUCA2, FUOM, FURIN, FUS, FXYD5, FZD4, FZD5, FZR1, G6PC3, GABARAPL1, GABARAPL2, GALK1, GALNT6, GALT, GAMT, GAPVD1, GAS2L1, GATA5, GATAD1, GATAD2A, GCAT, GCC2, GCLC, GDE1, GDF11, GEMIN4, GEMIN6, GFER, GFUS, GGCT, GHDC, GIGYF1, GIPC1, GIT1, GJB5, GLA, GLI4, GLIS2, GLOD4, GLRX5, GLTPD2, GLUD1, GLYCTK, GM2A, GMPR, GNA11, GNA12, GNAI3, GNL2, GNPAT, GNPDA1, GNPNAT1, GOLGB1, GON7, GOT2, GPATCH4, GPBP1L1, GPCPD1, GPI, GPR146, GRAMD1A, GRAP2, GRHPR, GRK6, GRSF1, GSKIP, GSN, GSPT1, GSPT2, GSTK1, GSTM1, GSTM2, GSTM3, GSTP1, GSTT1, GTF2B, GTF2I, GTPBP3, GUK1, GYG1, GZMM, H1-2, H2AC20, H2AC21, H2BC11, H2BC17, H2BC21, H2BC26, H2BC5, H2BC9, H3-5, H3C1, H3C2, H3C8, H6PD, HACD3, HBA1, HBA2, HBB, HBD, HBE1, HBG1, HBG2, HBM, HBP1, HBQ1, HBZ, HCFC1R1, HDAC10, HDDC2, HDGF, HDHD3, HEBP1, HEBP2, HECA, HECTD1, HECTD4, HEMGN, HERC1, HERC2, HES1, HES4, HES6, HEXA, HEXB, HEXIM1, HEXIM2, HINT2, HIPK1, HJURP, HMBS, HMGN1, HMGN4, HMOX1, HNRNPCL2, HOXA1, HOXB9, HPS1, HPS6, HRAS, HS6ST1, HSCB, HSD17B1, HSD17B11, HSPA13, HSPBP1, HUWE1, HYAL3, IAH1, IARS2, IBA57, ICAM2, ICAM3, ID2, ID3, IDH3A, IER3IP1, IER5, IFI27, IFI30, IFI35, IFIT1, IFIT1B, IFIT2, IFIT5, IFRD2, IFT27, IGF2BP1, IGF2BP2, IGSF8, IKZF5, IL10RA, IL10RB, IL6ST, IMP3, IMP4, IMPA2, IMPDH2, ING2, INHA, INO80E, IP6K1, IPO5, IPO7, IRF2BP2, IRF2BPL, IRF3, IRGQ, IRS2, ISCA1, ISCU, ISG20, ISYNA1, ITM2B, ITM2C, ITPRIP, ITPRIPL2, JMJD1C, JMJD4, JMY, JUNB, JUP, KANK2, KANSL3, KBTBD2, KBTBD6, KBTBD7, KBTBD8, KDM2A, KDM5A, KDM5B, KDM5C, KDM6B, KDM7A, KDSR, KHNYN, KIAA0232, KIAA0513, KIAA1586, KIDINS220, KIF1C, KIF3C, KIF5B, KLC3, KLF1, KLF10, KLF3, KLF4, KLF6, KLHDC2, KLHDC8A, KLHL21, KLHL36, KLLN, KMT2A, KMT2D, KMT2E, KPNA1, KRT1, KRT18, KRT19, KRTCAP2, KTN1, L3MBTL2, LAGE3, LAMB2, LAMTOR2, LARP1, LARP6, LAS1L, LCMT1, LCOR, LDHA, LDHB, LDHD, LDLRAP1, LDOC1, LENG9, LETMD1, LGALS3, LGALS8, LIAS, LIF, LLGL1, LMF2, LMNA, LMO4, LNX2, LOC728392, LPCAT4, LPIN2, LRATD2, LRP10, LRP11, LRRC23, LRRC4, LRRC45, LRRC58, LRRC8A, LRRTM1, LSM3, LSM4, LSM7, LTBP4, LUC7L3, LXN, LYL1, LYSET, LYSMD1, LYSMD3, LZIC, LZTR1, LZTS2, MAB21L1, MACIR, MACO1, MAD2L2, MAF1, MAFK, MAGEF1, MAGEH1, MALSU1, MAN1A1, MAN1B1, MAP1LC3B, MAP1LC3B2, MAP2K3, MAP2K7, MAP3K10, MAP3K2, MAP3K8, MAP4K2, MAP4K5, MAPK1, MAPK9, MARCHF3, MARCHF6, MARCHF7, MARCHF8, MARF1, MARK3, MAST3, MAT2B, MBNL1, MBNL2, MBNL3, MCM3AP, MCMBP, MCOLN1, MCRIP1, MCRIP2, MCTS1, MCUR1, MDK, MDP1, ME2, MEAF6, MED13, MED13L, MED16, MED17, MED25, MEF2D, MEGF9, MELTF, METRN, METTL1, METTL17, METTL26, METTL27, METTL9, MEX3B, MFHAS1, MFN2, MFSD2B, MGAT5, MGME1, MICAL2, MICOS13, MIF4GD, MINPP1, MKI67, MKRN1, MLLT1, MLLT6, MMAB, MMADHC, MOB1B, MOB3C, MON1A, MORC2, MORC3, MOSPD1, MPI, MPP1, MPPE1, MPV17, MRI1, MRM1, MRPL10, MRPL11, MRPL15, MRPL16, MRPL17, MRPL24, MRPL3, MRPL30, MRPL34, MRPL39, MRPL40, MRPL46, MRPL57, MRPL58, MRPL9, MRPS11, MRPS15, MRPS17, MRPS2, MRPS25, MRPS26, MRPS33, MRPS34, MRPS6, MRTO4, MSH6, MSMO1, MSN, MSRB1, MST1, MT1E, MT1F, MT1G, MT1H, MT1X, MT2A, MTA1, MTF1, MTFP1, MTHFR, MTIF2, MTMR3, MTMR4, MTSS1, MUTYH, MVB12A, MVK, MXD1, MXI1, MXRA8, MYBBP1A, MYBL2, MYD88, MYLIP, MYNN, MZF1, N4BP3, NAA50, NACA2, NAGK, NANP, NAPA, NAPG, NARF, NATD1, NAXE, NBEAL2, NCEH1, NCKAP5L, NCOA1, NCOA4, NDEL1, NDRG1, NDRG4, NDST2, NDUFA12, NDUFAF4, NDUFAF8, NDUFB2, NDUFB4, NDUFB7, NDUFS3, NDUFS5, NDUFV1, NECAP2, NFE2, NFE2L2, NFIX, NFS1, NFU1, NHP2, NICN1, NIFK, NIPSNAP1, NIPSNAP2, NKIRAS1, NLE1, NME1, NME3, NME6, NMRAL1, NOA1, NOB1, NOC4L, NOP53, NOP56, NOPCHAP1, NPC2, NPEPPS, NPIPA1, NPIPA5, NPIPB11, NPIPB3, NPIPB4, NPIPB5, NPM1, NPM3, NPRL2, NR0B1, NR1H2, NR2F6, NR3C1, NR4A2, NRARP, NRBP2, NRN1L, NRSN2, NSA2, NSUN3, NSUN5, NT5DC2, NTAN1, NTHL1, NTRK1, NUB1, NUBP2, NUCB1, NUDCD3, NUDT14, NUDT5, NUDT8, NUMA1, NUMBL, NUP153, NUP43, NUP50, NUP88, NXT1, OAT, OAZ2, OBSL1, OCEL1, OFD1, OGA, OGDH, OGT, OPTN, OR2T12, OR2T33, OR2T8, OR2W3, ORAI1, ORAI2, ORMDL3, OSBP2, OSBPL11, OSER1, OSM, OSR2, OTUD4, OTUD5, OXA1L, PABIR2, PABPC3, PACSIN2, PALM, PAOX, PAQR9, PARD6A, PARP1, PARP2, PARP6, PARS2, PATZ1, PAXX, PBXIP1, PCED1A, PCGF5, PCM1, PCMTD1, PCMTD2, PCNT, PCSK7, PCYOX1, PDCD10, PDCD11, PDCD5, PDCL, PDCL3, PDP1, PDXP, PDZK1IP1, PEBP1, PEG10, PELI3, PELP1, PER1, PERP, PEX39, PEX6, PF4, PFDN4, PFKFB4, PFKL, PFN2, PGAM1, PGAM5, PGAP3, PGLS, PGM3, PGRMC1, PHB1, PHB2, PHC1, PHC2, PHF23, PHLDA1, PHLDA3, PHOSPHO1, PHPT1, PHYH, PI4K2A, PI4KB, PIGM, PIGP, PIGW, PIH1D1, PIK3CA, PIK3R1, PIK3R2, PIKFYVE, PIM1, PIM2, PINK1, PIP4K2A, PIP4P1, PITHD1, PITPNM1, PITX1, PJA1, PKD1, PKLR, PKM, PKN1, PLBD2, PLCL2, PLD3, PLD6, PLEC, PLEK2, PLK2, PLOD1, PLPP5, PLPP6, PLTP, PLXNA3, PMAIP1, PNKD, PNMA1, PNMT, PNP, PNPLA2, PNPLA4, PNPLA8, PNRC1, PNRC2, POC1B, POFUT1, POGK, POLM, POLR1E, POLR2G, POLR3D, POLR3GL, PPA1, PPBP, PPIA, PPIAL4G, PPIH, PPIL1, PPM1A, PPM1F, PPM1M, PPME1, PPP1CB, PPP1R15A, PPP1R3B, PPP1R3D, PPP1R3E, PPP1R9B, PPP2R5B, PPP2R5D, PPP3R1, PPP6R1, PRADC1, PRDX2, PRDX4, PRICKLE3, PRICKLE4, PRKCD, PRKCSH, PRMT6, PRR12, PRR36, PRRC1, PRRC2B, PRRT3, PRXL2A, PRXL2B, PRXL2C, PSMB3, PSME4, PSMF1, PSMG1, PSMG4, PTGES3, PTGS1, PTK2B, PTPMT1, PTPRCAP, PTRH1, PTTG1, PTTG2, PUM2, PUS1, PVRIG, PWP1, PYCR1, QPRT, QSOX2, QTRT1, R3HCC1, R3HDM4, RAB10, RAB13, RAB29, RAB32, RAB39B, RAB5A, RAB6C, RAB6D, RAB9A, RABGGTA, RAC3, RACK1, RAD21, RAD23A, RALGDS, RANBP1, RANBP10, RAP1GAP, RAP2C, RAPGEF2, RASD1, RASL10A, RB1CC1, RBBP6, RBIS, RBM38, RBM39, RBM7, RBMX2, RBX1, RC3H1, RCN1, RDH11, REEP4, REEP5, REEP6, REM2, RENBP, RESF1, RETREG2, RETSAT, REXO1, REXO2, REXO4, RFESD, RFT1, RFX1, RGCC, RGS16, RHAG, RHCE, RHD, RHOBTB3, RHOC, RINL, RIOK2, RIOK3, RIOX1, RIPOR3, RIT1, RMC1, RMDN3, RMND5A, RNASE1, RNASEK, RNF10, RNF103, RNF11, RNF113A, RNF123, RNF14, RNF166, RNF19A, RNF40, ROGDI, ROM1, ROMO1, RPAP1, RPL10, RPL10A, RPL12, RPL19, RPL26, RPL26L1, RPL27, RPL29, RPL3, RPL31, RPL35, RPL36, RPL37, RPL37A, RPL5, RPLP1, RPP25, RPP25L, RPS16, RPS17, RPS19, RPS20, RPS21, RPS23, RPS4Y1, RPS6, RPS6KA4, RPSA2, RPUSD2, RRAD, RRAS, RRM2, RRP1B, RRP7A, RRP9, RRS1, RSAD1, RSAD2, RSRC2, RSRP1, RTL10, RTL5, RTL6, RTL8C, RTN3, RTN4, RUNDC3A, RUSC1, RYBP, S100A10, S100A11, S100A4, S100A8, S100A9, SACK1A, SACK1D, SAMD1, SAMD4B, SAMD9, SAMM50, SBNO1, SCAMP3, SCD, SCRN2, SCYL2, SDE2, SEC11A, SEC14L1, SEC62, SECISBP2L, SEL1L, SELENBP1, SELENOH, SELENOM, SELENOP, SELENOW, SELPLG, SEMA7A, SEPTIN1, SERINC1, SERPINB1, SERPINB6, SERPINF2, SERPINH1, SERTAD2, SERTAD3, SESN3, SETD1A, SETD2, SETD6, SETSIP, SF3B1, SF3B3, SFRP2, SGF29, SH2B3, SH3BP5L, SHISA7, SHOC2, SIAH2, SIGMAR1, SIK3, SIKE1, SIVA1, SIX5, SLC12A9, SLC14A1, SLC16A1, SLC16A13, SLC1A5, SLC22A23, SLC22A4, SLC25A11, SLC25A23, SLC25A3, SLC25A35, SLC25A37, SLC25A39, SLC25A4, SLC25A42, SLC25A5, SLC25A52, SLC26A2, SLC26A6, SLC27A2, SLC27A3, SLC2A1, SLC2A4, SLC2A4RG, SLC30A1, SLC30A10, SLC33A2, SLC35E1, SLC35E2B, SLC36A1, SLC38A2, SLC39A1, SLC39A8, SLC40A1, SLC43A2, SLC43A3, SLC4A1, SLC5A3, SLC66A2, SLC6A19, SLC6A8, SLC6A9, SLC75A1, SLC7A5, SLC9A1, SLFN14, SLU7, SLX4, SMAP2, SMARCAL1, SMARCB1, SMC4, SMG1, SMIM19, SMIM20, SMIM24, SMIM26, SMIM29, SMIM30, SMIM5, SMOX, SMPD1, SMPD2, SMYD5, SNAPC5, SNCA, SNRNP40, SNRPB, SNRPC, SNRPF, SNX12, SOCS1, SOD3, SOX12, SOX4, SOX7, SPACA6, SPINDOC, SPOUT1, SPR, SPRYD3, SPRYD4, SPTA1, SPTB, SPTSSA, SRGAP2B, SRGN, SRM, SRPRB, SRRD, SRSF8, SSBP1, ST3GAL1, ST3GAL5, ST6GALNAC1, ST6GALNAC6, STAG2, STAM, STC2, STK11, STK17A, STK17B, STK40, STMP1, STOM, STOML1, STRADB, STX18, STX3, STX4, STXBP3, STYXL1, SUOX, SVIP, SWI5, SYNE3, SYNRG, SYVN1, TAB1, TAB3, TAC3, TACC3, TAGLN, TAGLN2, TAL1, TANGO2, TARS2, TAX1BP1, TBC1D15, TBC1D20, TBC1D22B, TBC1D23, TBC1D24, TBC1D3B, TBC1D9B, TBCEL, TBL1XR1, TBL2, TCEA1, TCEA2, TCEAL1, TCEAL4, TCEAL8, TCEAL9, TCEANC, TCN2, TCP11L2, TDP2, TENT5C, TERF2IP, TET3, TEX264, TF, TFDP1, TFDP2, TFE3, TFR2, TFRC, THAP7, THBS1, THEM5, THEM6, THOC6, THUMPD1, THUMPD3, THYN1, TIGD3, TIGD6, TIMCC, TIMM9, TIMP1, TJP2, TK1, TLCD1, TLCD3A, TM2D2, TMC5, TMCC2, TMEM101, TMEM102, TMEM109, TMEM120A, TMEM126A, TMEM129, TMEM140, TMEM147, TMEM14C, TMEM150A, TMEM158, TMEM160, TMEM161A, TMEM184B, TMEM185B, TMEM191B, TMEM191C, TMEM205, TMEM214, TMEM216, TMEM219, TMEM223, TMEM242, TMEM245, TMEM256, TMEM258, TMEM35B, TMEM52, TMEM59, TMEM63B, TMEM70, TMEM86B, TMEM88, TMEM94, TMEM97, TMEM9B, TMSB10, TMT1A, TMUB2, TNFAIP3, TNFRSF1A, TNFSF9, TNIP2, TNK2, TNNT1, TNS1, TOMM40, TOMM7, TOP1, TOP1MT, TOP3A, TOPORS, TOR1AIP2, TOR4A, TP53I13, TP53I3, TPX2, TRAK2, TRAM2, TRAP1, TRAPPC2L, TRAPPC6A, TRIB1, TRIM22, TRIM23, TRIM28, TRIM35, TRIM38, TRIM56, TRIM58, TRIM59, TRIM65, TRIM68, TRIP10, TRIP12, TRIP6, TROAP, TRPT1, TRPV2, TSC1, TSC22D2, TSC22D4, TSEN15, TSLIG3C, TSPAN13, TSPAN3, TSPAN5, TSPO2, TSPYL2, TSR1, TSSK3, TTC3, TTLL4, TTPAL, TUBA4A, TUBA4B, TUBB2A, TUBB2B, TUBB3, TUBB4A, TUBB8, TUFT1, TUSC1, TUT7, TVP23B, TWF2, TXNDC15, TXNIP, UAP1L1, UBA3, UBA7, UBALD1, UBALD2, UBAP1, UBB, UBE2B, UBE2D3, UBE2D4, UBE2H, UBE2O, UBN2, UBQLN1, UBR2, UBR4, UBXN10, UBXN6, UCHL1, UCP2, UGGT1, UIMC1, ULK1, UMPS, UNC119, UNC45A, UPK1A, UPP1, UQCC2, UQCC3, UQCC5, UQCRC1, UQCRQ, URM1, USB1, USF3, USP12, USP15, USP24, USP27X, USP32, USP33, USP38, USP51, USP7, USP9X, UTP4, VAMP8, VANGL2, VAT1, VCF1, VCL, VCPIP1, VDAC1, VEGFB, VENTX, VHL, VIM, VKORC1, VPS18, VPS25, VPS26A, VPS26B, WAC, WASHC2C, WBP4, WDR26, WDR3, WDR45, WDR48, WDR53, WDR77, WDR81, WIPI2, WNK1, WWC3, XK, XPO7, XRN1, YIPF4, YIPF6, YOD1, YPEL2, YPEL3, YPEL4, YPEL5, YY1AP1, ZBED6, ZBTB11, ZBTB14, ZBTB42, ZBTB43, ZBTB44, ZBTB45, ZBTB7A, ZC3HAV1, ZCRB1, ZDHHC12, ZDHHC16, ZDHHC18, ZDHHC24, ZDHHC8, ZER1, ZFAND5, ZFAND6, ZFP1, ZFP36, ZFP62, ZFYVE1, ZFYVE19, ZKSCAN2, ZMAT2, ZMAT3, ZMYM3, ZMYND19, ZNF142, ZNF174, ZNF175, ZNF195, ZNF197, ZNF205, ZNF217, ZNF219, ZNF23, ZNF24, ZNF302, ZNF319, ZNF335, ZNF33B, ZNF358, ZNF395, ZNF45, ZNF451, ZNF48, ZNF517, ZNF524, ZNF561, ZNF579, ZNF593, ZNF619, ZNF629, ZNF641, ZNF653, ZNF654, ZNF664, ZNF669, ZNF688, ZNF691, ZNF696, ZNF70, ZNF74, ZNF746, ZNF777, ZNF800, ZNFX1, ZRANB1, ZSCAN9, ZSWIM8, ZXDB
Column: JCMM-26-2404-s001.xlsx-CBortho_vs_ESortho-gene
Caption: were differentially expressed, with 1088 up‐regulated and 1094 down‐regulated. DEGs are listed in Table **S1**  Table S1  Click here for additional data file

Genes (67): AKAP8L, ATP7A, ATXN7L3, AURKA, BAZ2A, BCL6, BRD4, BRD8, CCNA2, CDK1, CREBBP, DDX3X, DOHH, EGR1, EP300, EZH1, FLCN, GTF2B, HUWE1, ING2, JMJD1C, KANSL3, KDM2A, KDM5A, KDM5B, KDM5C, KDM6B, KDM7A, KIAA1586, KMT2A, KMT2D, KMT2E, MCM3AP, MORC2, MST1, MTHFR, NAA50, NCOA1, NUP153, NUP50, NUP88, OGDH, OGT, PCGF5, PER1, PIH1D1, PINK1, PPM1A, RESF1, RNF40, RYBP, SETD1A, SETD2, SNCA, TBL1XR1, TERF2IP, TET3, TOPORS, TRIP12, UBE2B, UBR2, UIMC1, USP15, USP7, WAC, ZNF335, ZNF451
Column: JCMM-26-2404-s006.xlsx-normalized_counts-gene
Caption: compared to CB‐ortho (Figure 4D). DEGs involved in chromatin condensation are listed in Table **S2**  Table S2  Click here for additional data file

Paper: PMC8995447 (part 2 of 2)
